Paper: PMC4274971 (part 1 of 2)
Source: Rummagene, which extracts columns of genes from supplementary tables. Genes are given as human symbols even where the study used another organism, and not in the table's order.

Column: DataSheet9.XLS-Sheet1-Supplementary_Data_Sheet_9_Candidate_viral_latent_protein_targets_down-regulated_in_EBV_PTLD_DLBCL
Caption: suppressed by latent proteins, respectively (Supplementary Figures 1A and 1B, Supplementary Data Sheet 8, **9**)  Click here for additional data file
Genes (59): ZFAND4, RBM38, TCL1A, PTPRCAP, TRAF5, OSBPL10, PITPNC1, KCNMB3, MEF2B, PRDM15, CXCR5, ZNF385B, SGPP1, PRKCE, TMT1A, DEF8, STIM2, RNFT2, SYBU, FOXO1, SPIB, CBX2, BCOR, RMI2, GGA2, GNB5, FOXP1, NFATC1, HMCES, DTX1, KCNK12, FADS3, STRBP, SOX5, NLK, PCDH9, HTR3A, GNAZ, CD79B, ASB13, AFF3, BCL6, TBC1D1, ELL3, RTKN2, BCL11A, HRK, MBD4, NIBAN3, SERPINA9, KIAA0040, PXK, NEIL1, AFF2, FGD6, NUDT11, KANK1, MTCL2, MFHAS1

Column: DataSheet4.XLS-Sheet1-Unnamed_2
Caption: the highest number of target genes predicted by conventional bioinformatics tools (Supplementary Data Sheet **4**)  Click here for additional data file
Genes (2182): CACNA1H, PHLDA1, SLC35E3, SPRY4, ATP8A2, VPS13B, ZBTB46, PTPN11, CHRNA3, B4GALT1, SCUBE1, ANO1, RUNX3, KCMF1, IHH, MTMR3, GK5, CHTF8, MESD, SPECC1L, SOBP, CBL, F2RL3, DGKG, ELAVL3, RFXAP, ABHD2, BHLHE41, FUT9, AP3D1, GNA12, FHDC1, WDR55, POLE, CENPB, DTX4, MAPK8IP2, SP6, ZFP91, COL5A1, NBN, MBNL1, AJAP1, COL4A3, ENPP1, ZNF488, TAF1L, PRDM2, JAG1, COX19, NIBAN2, UNC119B, ZNF92, RAB14, CD109, NACC1, SLC7A1, TRAPPC10, HTR1D, ANAPC16, ICAM1, ANXA11, ALAD, CDK19, THAP6, RASL12, CDC42BPB, ZNF208, MED14, OPALIN, MAP1LC3B, DNAAF9, PRDM16, DIO2, CCL22, ACACA, DHX33, UNC45B, NIPSNAP1, MALL, INSL3, MXRA7, DOLPP1, SPRED2, BPY2B, THBS2, TGM2, NDRG4, MPL, TMX4, WIPI1, KHK, TSC22D4, ETF1, COL18A1, ZFP36L1, SLC47A1, HIF3A, GPATCH8, CTIF, SHROOM4, RAB5B, SLCO2A1, ITPKB, GABBR2, MLEC, FERMT3, VASH1, SLC41A1, CPLX1, BMP8A, GON4L, PPP1R9A, ADAMTS5, CYP4F11, FBXL19, ZNF614, LONRF2, GABRE, SMAD5, NF1, PTGS1, PTPN7, CYP2W1, TMEM266, MYH10, NYX, TCAP, DIAPH1, MSC, KCNMA1, CHRNA6, ZBTB45, PUM1, CRTAP, IL34, MAFG, STC2, GLIS2, CRP, G6PC2, BTN2A2, FAM222B, SRD5A2, OSBPL8, ABCG4, PARD6B, SLC7A5, PAX5, SLC9A1, ZBTB40, STUM, CLCN5, LASP1, SASH3, CFAP74, ARMC7, KIF5C, CALML4, LUC7L3, FOXJ2, ACAA2, FLYWCH1, AKT1, PPP1R14C, ADAM12, FCRL6, CYP27C1, BICRA, ARHGAP25, SCAMP4, CYB561A3, TTPAL, SNX27, TMEM40, AJUBA, MIEF2, KIAA1549, NUP210, CMTM3, TNFAIP1, ITGA11, ITGAX, DPP10, LMO3, GANAB, C1QTNF8, AREL1, MED20, RAB22A, JADE2, FAM81A, PCYOX1, CDC50B, SGCB, CACNG4, NUDCD3, REEP6, RHOB, ALG9, STXBP5L, CDK6, KCNIP2, SMURF1, AQP2, DIRAS1, SENP1, CTNNBIP1, MYO10, PLEKHG2, KDM8, CRISPLD2, SLC19A3, ACHE, WBP1L, STK35, MRC2, CPNE3, CBX6, ATG14, FRA10AC1, ATP2B2, CD47, TRIM58, PSMD13, KIAA0319, GRIK3, MAPK4, MPP2, ZNF320, TRIM34, ARHGAP45, PAQR8, UVRAG, GLIS3, L2HGDH, RAD23B, EFCAB6, GCNT1, P4HB, GDAP1, FYCO1, AGRN, POM121, VOPP1, ARAF, SLC31A1, GRIN2D, COL19A1, CRAMP1, IFRD2, SH2B3, HS3ST4, SCN4A, ARHGEF6, DVL3, SPOCK2, CSF3, TRIM44, ASS1, AKT1S1, RFWD3, DEPP1, GBP6, GSS, CA12, DIP2C, KDF1, SLITRK1, GRK6, SIPA1L3, FURIN, RANGAP1, CCR5, RAF1, MYOD1, CELF4, TMEM132B, ZNF680, VAV2, FAM89B, GLI3, CCND2, DCTD, NAA40, CERS3, RELT, CGNL1, WNT6, PEX5, DISP3, CLDN4, TH, FLT4, IL13RA1, ROR2, ACVRL1, SSTR3, HOXB13, GRAP, CAMK2A, ABL1, PPID, FAM131A, MTNAP1, SMC4, SCARA3, NAV1, TMEM129, CEMIP2, GRHL3, AK1, LMTK1, DPYSL4, RABL2B, TBC1D5, MEGF6, TBX1, FGFR3, ZNF319, ERBB2, RABGEF1, PDE11A, ZSWIM5, TTC3, PIP5K1C, GID4, FGF17, MLST8, GCSAM, ZNF236, DCP2, LYPLA2, PLEKHH2, GFER, TCF20, CCNE1, CEACAM16, ANKRD13A, HTT, PLCH2, ZBED4, PTCH1, HSD11B2, ZNF473, HMCES, HES2, KDM5B, SOX12, ZNHIT6, GNAT1, PACS1, CRX, INPP5F, TNFSF10, TFAP4, FRMD4A, TWIST1, GPR26, PLEKHF1, USP31, SYVN1, HDLBP, ZNF714, MN1, CCDC97, SH3BGRL2, VCP, SERPINF1, CUL5, PSD3, CACUL1, CD5, PKP4, WDFY1, POLR2E, RAB15, SLC26A9, HSPA12B, C16orf54, ZNF324B, LPIN2, MED15, SECTM1, APOL6, GAPVD1, MMP14, BACE2, PAX8, RIMKLB, EPB41L1, LEP, SPN, MID1, TFCP2L1, CNTN2, PPARGC1A, PTGER3, REXO4, DAP, CHRM1, KLF12, KCNA7, FOXP4, VTI1A, SLC26A2, NCMAP, GPD2, SLC46A1, COMT, PRKCSH, CBLN3, BTBD7, PAM, MCM2, RS1, CABP7, KCTD15, KCND2, GPAM, CALML3, C1orf21, PARVB, FBLIM1, SP2, VSX2, MTR, PATJ, PARP3, SOX8, OPHN1, AMOTL1, KITLG, NFE2L1, TIGAR, BAG1, C6orf89, CPLX3, CHRNA4, TFEB, ZNF343, OCRL, RER1, XYLT1, WIPI2, ITGA6, THEM6, TMEM63C, PIKFYVE, GTF2IRD2, PNLIPRP3, BACE1, VHL, EFNA1, ARHGEF2, NCOR2, ARHGAP35, ATP2B3, SMG5, CASZ1, TSPAN2, FECH, SGCD, CLCF1, DZIP1L, PFKFB4, UBR4, PHF13, MBL2, NEUROD2, IKZF1, IL26, GJA3, DMD, CACNA1A, PXDC1, PHF21B, SFTPA2, CASP10, IPO9, ADAR, FAT2, C1orf115, HS6ST1, CREB3L3, ZNF275, ADM2, RASSF4, TET3, GATAD2B, TNRC6B, LRRC32, DRD2, TNNI1, CD244, GATAD2A, MTHFR, KLK2, HIF1AN, TP53RK, CCDC40, RORC, KCTD20, MFN2, SSC4D, HAP1, NAGA, C1QL4, IGF2R, ENAH, SYNPO, FAXC, GARRE1, PTPRJ, TRPM2, CD180, FOXN3, CACNG1, ADIPOQ, TMEM217, RTL6, MTTP, GABRB2, P2RX7, PEX26, DAGLA, NSL1, NPC1L1, SLFN13, ZMIZ2, MFAP4, CLCN4, SIRPA, KCNE3, BCL9, CROT, KLHL31, ACSL3, SLC17A5, SHANK2, SPRN, ALDH3A2, PALM2AKAP2, RIGI, ALG12, NEXMIF, ITGB3, PRKAR2A, CPEB4, SIGLEC1, KIFC2, RNASE9, BID, HDAC2, KMT5C, MTF1, PDE4B, ABT1, OPRL1, SLC8A2, LY9, BEND3, DBH, RHBDF2, CP, ESR1, CCDC198, FGF5, CCM2L, ADARB1, EPB41, STS, GNAI2, PLA2G2D, NPAS4, LDLR, APOBR, AR, TNFSF8, PLEKHA6, GLI4, PDGFB, CYBC1, SHB, AFF2, SLC7A2, SCN5A, ZER1, YPEL2, CDH1, TOMM40L, KIAA1755, ACER2, SLC36A1, FOXRED2, RTL4, NTRK2, PTGS2, PRRG1, PLA2G5, ADORA1, MMP25, TNFRSF8, ZBTB8A, RAB3IP, CLSTN1, SLC6A9, CCDC116, CALHM5, GAB2, SPG7, SLC29A4, STK10, CD40LG, RHOBTB2, UBR7, TUB, OAS3, SGCZ, HPS1, BCL2, SRRM4, DARS2, CDK5R2, ARHGAP10, EYA1, CNNM3, COL3A1, EHD3, SENP5, FGF1, KLHDC7A, ZNF71, FOXI2, OSBPL2, MDGA1, ILF3, PEA15, TBL1Y, ZFAND3, VTCN1, USP6, FRMD1, ING4, KCNJ1, NSMF, POLH, TRMT9B, FAF2, ARID5B, PEX2, RHBDL3, DDB1, MLXIP, ASB1, AGXT, TNFRSF1B, SMAD9, KBTBD12, RNF144B, SOX11, EGFL8, TRIOBP, FMO2, CLDN19, PHACTR2, LMBR1, RSPO4, CFAP263, WWC2, CYB561D1, RPS6KA2, CADM3, STAR, UQCR11, SF3A1, MICALL1, GOLGA7, ADRB1, ZNF33B, SFT2D3, MTUS1, ATXN1, CD59, TMEM168, PHYHIP, LRIG1, PPP3CA, TAFA3, TP53INP2, SNTB2, RB1, EDA, AIPL1, GOLGA7B, NUMB, SLC35B4, WASF2, NDST1, LHFPL4, STX16, SLC44A2, HRH1, UBOX5, IP6K1, HEYL, CHD6, SORCS1, RNF141, NQO1, AKT2, MME, TEX261, CYP7A1, CLIP3, TRIM14, HAO2, NOTCH3, GRM3, MAPK11, TNS1, NTN1, TBC1D2B, SRL, CYP2A13, TCF12, CHRNB4, PXDN, PTPRT, CST3, GIT1, SIM2, HLF, ASAP3, WNT11, NUAK1, SLC35D3, ATP7A, SPRING1, PAMR1, CHRNE, HIC2, SC5D, DRP2, PIK3CD, TIMP2, TM9SF4, METTL13, GDF5, CACNA2D2, PAX2, USP46, CRAT, CES2, TPM3, FAM163A, ARNT2, MYADM, SIDT1, BMP6, RND2, ARK2C, ZNF792, TULP4, ZIC5, PML, FBXL20, ZNF629, COL1A2, TRARG1, AK2, CYP1A1, FMNL3, PTCHD1, TUBD1, PHF19, UBE2J1, RUNX1, DLG4, ALDH1A3, INAVA, KSR2, ST8SIA4, ST8SIA5, NR2C2, RHEB, SETD7, MEGF9, RAB11FIP3, SEC14L5, HDAC4, AMPD2, PDPK1, PDCD6IP, LGI2, GABRA1, ZIC1, HSPA12A, USP6NL, CTSA, DHDDS, CD3G, TREML2, RGS7BP, NEBL, POLR1A, TKFC, PPARA, KIAA0319L, PRRG2, EPHA8, SIDT2, MTMR12, ZNF497, IGF2, SYT9, RIMS3, CAMTA1, SLC37A4, SERPINH1, OPRD1, KDM4B, PDCD1, NAV3, GPR155, IRS2, WNT5B, SPTB, DDI1, KRAS, FCHSD2, ITPK1, LRRC2, TARDBP, ESPNL, PIP4K2C, ZNF526, PSKH1, ZNF254, RPL39, JAZF1, TLL2, ADGRA2, CNNM2, IMPDH1, PRC1, PHETA2, ZBTB34, RPL28, SYT7, SNX11, NUMBL, ST3GAL2, UNC13A, TMEM268, DPY19L1, CYP4A11, VSIG1, PPT1, DFFA, MAP2K7, KCNS1, TOX, ADISSP, IQCC, KRT76, MMP2, IGF2BP1, TSPYL6, SMAD2, YKT6, RARA, IAPP, ZSCAN25, POLR1F, ZNF264, CEND1, PRRC2B, ELMO2, BRCA1, MIB1, FZD5, TNFAIP2, ARHGEF15, RNF215, PYGO2, GCLM, TAFA5, TNS3, MYO15A, BCAT1, CDRT4, PDYN, TECPR2, COL4A5, SLC11A1, FBXO36, CAPN15, MXI1, FSD1L, PMEPA1, LRCH4, OPRK1, RAX, ADH4, IGSF3, PLXNA1, BEND4, RTN4RL1, SPIN3, AMMECR1L, CCSER2, GEMIN7, GABRB3, SLC24A4, PKP1, USP22, CNR2, CHRNB2, RNF216, ZNF141, CDC42SE2, UNG, HADHA, ESRP2, PON1, CTTN, SPIN1, KIF3C, GPRIN2, KCNJ12, EXT2, RAVER2, NMNAT2, RANBP3, E2F2, ATRNL1, TMEM154, SEMA3F, SOST, ALX4, UBTF, POPDC1, FBXO10, SRPK3, CERK, REEP2, CD44, IFIT2, ARHGAP30, TSKU, MYPN, CTDSPL, BRD4, COL8A2, FOXI1, FADD, DDAH1, AGAP4, PREX1, CYP11B2, C3orf62, SNAI1, GBE1, ABLIM1, PRND, CPD, MAPKAP1, IRF4, GATA4, SH2B1, NLRP1, KCNA6, ASB6, NEURL1, MXD1, CHMP1A, CEMIP, MAN2A2, BMP8B, CREB5, HNF4A, DOK7, GAD1, TRIM72, PAPPA, PHACTR4, RETREG3, CBX2, PYGB, WDR37, CBFA2T3, CEACAM5, GPR179, DLC1, TNKS, UNC5D, TXNDC5, CFTR, PKP2, DDX51, SLC30A2, FOXP1, GNG2, GABRA3, BMPR1B, NIPA1, ZZEF1, CDC42BPA, NRL, SAMD10, STPG4, LGALS9, CNNM1, SLC9A8, PLEKHN1, CYP20A1, SLC39A14, FPR2, LRP4, KIF13B, ZNF512, NPR3, UNC80, MAPK14, RCAN1, ST8SIA2, SMYD5, ZBTB41, HP1BP3, DBX2, RBFOX2, RAPGEF6, IFNAR1, USP32, PNMA3, KCNK3, SERPINB8, TOM1L2, POFUT1, ALDH3B1, LYRM2, CACNB1, GMEB2, MRPS25, HUNK, EPG5, TRIM25, PDXK, PDCD7, DPYSL2, RALBP1, UBA52, CLSTN2, GPR162, SLC35D4, BCR, HLA-C, TGM3, NTSR1, CACNB4, CELSR1, UMPS, TUSC2, ZNF589, PLP1, ELN, HMG20B, CDON, TRIM50, IFNLR1, PIN1, NR1I2, TBX6, TRIM62, WDFY3, TAP2, LMTK2, NMT1, DAPP1, HNF1A, IL6R, ZNF782, PRNP, GAB3, PLXNB1, PRKCA, TAOK2, DOCK3, MS4A2, TICRR, SLC12A5, EMX2, EGR3, BTRC, SLC30A8, PHOX2B, ZMAT2, NAT16, ZBTB39, HLCS, SRSF12, KDM3B, NR3C2, DEDD2, CYTH3, DNAJC11, GPR161, RASSF2, ATP2B1, ZFP30, CXCR4, CCR2, TSC1, IYD, ONECUT2, CAPN5, SLC35F6, HLA-DOA, ACE, RAP1GAP2, ESPN, GRAMD2A, LDB3, P2RX2, ALDH3B2, KIF26A, MSI1, WDR17, PALLD, ZCCHC24, ISLR, SPRY3, PLCB1, FZD4, PRIM2, GRN, ZNF43, APC, HSPA5, EIF5A2, CDKN2B, KIAA0930, TBC1D9B, RECQL4, MOCS3, RPL3L, SS18, KLF15, ADCY9, STK24, APC2, MYO5A, AVPR2, GSTM5, CDK9, KCTD5, GJA4, COA8, OR9Q1, CLEC16A, PTGFRN, SLC16A2, BMPER, SNX30, CST9, PLA2G2F, MGLL, DUSP26, CHD5, SLC25A38, FBXW2, C14orf180, SMPD3, WNT3A, RHO, INTS6, SYNGR1, SLC6A17, UTP25, STAT3, AP1B1, UBE2V1, KATNAL1, PLCD3, IER5, RARG, ZC3H3, RITA1, KIAA0513, F11R, INCA1, HDAC5, SNRK, DENND11, NAALADL1, RNF145, BAZ2A, TENT5C, NUP58, RNF213, TCF19, SLC1A2, ZNF263, DLX1, PIP4K2B, VRTN, RPS6KA4, CCN4, GRB7, SMC1A, SCN2B, WDR6, GRSF1, FCRL5, GRIN1, SPOPL, IPPK, PER2, LRRC27, KCTD21, TMEM86A, CCDC88B, NUTM2G, UCN2, SMAP1, XPR1, EIF4H, UNKL, TERT, TRAF1, IFI44L, INSR, ABCD1, JPH2, CSRNP1, SCN3B, SEPTIN8, KLHL3, IPCEF1, CACNA1I, EVC, SLC12A7, ABCG8, TRAM2, CHST10, BTN3A2, SAMD12, TPD52L1, CCR6, ATP2B4, ATP11A, SLC1A3, ALPK3, PDE6A, SEC14L4, ZNF362, PALD1, GPRIN1, PLOD1, FARP2, ANO7, IBA57, COL11A2, SH3TC2, KCNJ5, SP7, MRTFB, XKR4, MC2R, RCOR1, BMF, F5, LONRF1, SRGAP2, TAF8, RGS6, LZTR1, ISCA1, INPP5B, FSCN1, NSD2, ARSL, CCND1, VGLL3, OTULIN, KAT5, ICOSLG, THSD4, PRKACA, ST3GAL3, LRSAM1, PLEC, PGPEP1, CYP4F3, PLIN4, SLC52A3, WNK1, F2RL1, MAGI3, CTF1, MAP3K3, NALF2, SMCR8, NGFR, UBL4A, DKK2, KRT74, CRKL, MOB3C, CHP2, CD247, KLF9, CHRNB1, GAA, ATP11B, ATG13, NPR1, TDP1, CNGA3, CHST3, P3H4, NBR1, ATM, DAB2IP, ATP7B, NRP2, ZNF182, CCR9, ZNF480, CD79B, SDC1, SCMH1, CXCL9, AGXT2, ACTN2, CLDN2, NGB, MPZ, NLGN1, HTR2C, TMEM79, DCAF7, AMMECR1, GPR55, TENM4, PADI2, TCTA, TBKBP1, AXL, DUSP8, SFT2D2, PRKN, GIT2, FAM53B, SLC30A7, ACVR2B, ARHGEF16, ADD2, CEP20, LIF, TP53I11, UBN1, MCAT, MBOAT2, METTL8, CCR3, SNPH, FASLG, EMC1, ANKS6, COLGALT2, CDCP1, PLCB4, WAS, WWC3, TBC1D13, LGI3, TNIP3, RAB6A, KATNIP, CDK5R1, ARF3, ASL, AIF1L, PDPN, TRIM35, ZNF417, CEP350, SETD4, RUNX2, DLGAP3, SLC25A23, PELI2, MECP2, ADRB3, C18orf54, SYNGR2, RAG1, PLA2G6, CPLX2, TSPEAR, FGFR2, FZD9, BTD, ACP3, MVB12B, MED29, ZNF654, SLC6A6, ZNF664, NPY2R, PTPDC1, MTERF4, KRT2, SEMA5A, ACADS, TRIM39, FCGR3A, AGPAT3, SLC25A42, OVOL1, AFF4, FABP2, KRTAP5-11, ZNF471, CAMKK2, PTGDR2, LARP1, ZNF37A, HSDL2, SHISA2, CRTC1, MTURN, SSH2, CRTC3, GJB3, CCNF, RBM33, KDM7A, SLC25A25, TGM1, SEMA4C, GHR, SULT1C2, ALKBH5, PIM3, ZBTB7A, JAM3, LCOR, TYRP1, LINGO4, SOX21, PDAP1, FAM107A, FBXO40, ABCA4, GSTM3, FAIM2, RASGEF1C, RANBP10, KCNA1, C1orf116, TRIM27, DIS3, AIRE, AGPAT2, RBBP9, BACH2, NOTCH1, GNG4, ABCB8, CDCA5, GRIA3, WDR5, ZDHHC9, KIT, DUSP19, CYP11B1, LHX3, GIPR, BDH1, H6PD, PDGFRB, SCNN1B, ARL8A, CCNL2, DGKD, SACK1H, SWAP70, TMCC1, DDX19B, TOB2, MTX3, AQP4, IL2RB, NICN1, XDH, COL1A1, SLC35E4, TNFRSF10B, SIN3B, PKD2, CDC14B, SEPTIN3, PAPSS2, CCDC93, RPRD1A, ADGRA1, VIPR2, A4GALT, NFIB, FLVCR2, HMX1, HOXD13, S1PR3, ARSB, UPF2, OGDH, KLHL24, CDH23, IL4R, GP9, DNAJA3, RIBC1, MYRF, TTYH3, ARHGEF12, PPP1R16B, FUT2, BATF2, DCAF12, ZNRF1, TP73, DIDO1, ZC3H4, MBP, FOXO1, LYST, VSIR, KNCN, PLCG1, LYPD6, KCNA3, NAP1L4, NYNRIN, ZBTB5, PTGIR, AMZ1, TSTD2, TTBK1, SKAP2, VPS18, RASL10B, COL5A2, NF2, PAGR1, KRT14, KBTBD11, SLC38A1, MAU2, LIN28B, OLIG1, SUSD6, MAP3K6, ZBTB7C, MICAL3, RPS6KA3, FXR2, IL17RA, STK4, KCNC1, SHANK3, PSMF1, N4BP1, GRB10, ATP4A, OTUD7B, OXNAD1, RCC1, KCNAB2, DHCR24, GOLGA3, QSOX2, ADCY6, FAM167A, ZNF202, LARS2, NR5A2, NAPB, PNPLA4, ANKH, IQCE, HEMK2, GDF6, SHOX, KLHL40, TRIM2, OTUB2, PACSIN1, KCTD11, HID1, CDKN2D, CYP2B6, RIMS4, CACFD1, CPOX, FBXO41, EPN3, YIF1B, HAS3, GPR15LG, TMEM18, AGAP1, SERPIND1, PLEKHM1, FOXE1, MTHFD2, NMT2, NECTIN1, BET1L, SH3PXD2B, ARSD, ZMIZ1, CCDC120, ALOX5, ANK1, MAP3K20, CYBB, ANKRD11, AGO1, HNRNPDL, GTF2A1L, SEMA3E, RSL1D1, ZNF491, RAB36, HABP2, BHLHE40, VDR, FGFR1, C10orf90, RPL10, PGR, G6PC1, KLK10, LAIR1, CYCS, WDR77, DCX, MSH3, SLC22A12, SALL2, COL10A1, SLC25A22, SEC62, FOXO3, XPO4, ECE2, GPR132, CLEC2D, CRB2, SIGLEC8, ETV7, RAB40C, SLC16A8, BCL2L11, BAG5, SRCIN1, RTL8A, FAM219A, NLE1, MAP3K9, RNF43, SBK1, KLF5, CLN8, SCN4B, IL2RA, PTER, TMEM248, MRGPRF, HELZ, ZSCAN29, NRARP, CR1, KRT80, EVI5L, ST7L, THBD, WDR38, LAMC3, DIO3, FBLN2, CACTIN, GNB1L, SESN2, SFRP1, CALHM1, SCD5, MYO6, PECAM1, MRTFA, ZSCAN22, PPARD, KCNJ11, AKNA, VANGL1, TYW5, HFE, SLC43A2, DCANP1, MON2, KIF3B, GMIP, DNAJC30, ITGB8, PRIMA1, GALNT6, PLCXD3, KANK2, ZNF621, HEG1, MTUS2, CYBRD1, KPNA6, NFASC, ABR, FNDC9, XIAP, REEP1, SCN8A, PAXIP1, ITGA2B, LRRC20, WIPF2, AHCY, OPN3, POLDIP2, IER5L, NXN, PLXNA2, MPPED1, SMG1, SUFU, CRMP1, ADAMTSL1, TRH, KPNA1, DOCK5, GPER1, SLC38A12, PITX1, ADCY1, N4BP3, DHCR7, CCDC9B, GRIPAP1, CD300LG, ACTR2, ZNF324, NFKBIZ, CACNA1C, NLGN4X, ITGA2, MARCHF9, LTBP2, SPICE1, CERS6, AFAP1L2, ADRA1D, STAC2, KIF21B, CLIC4, SOCS3, XKR7, CDKN1A, PPP6R2, KANSL1, TPPP, TMT1A, KCNK5, OXTR, CHST6, ZNF607, ADAMTS4, COL26A1, ZNF468, THPO, RAPH1, ARHGEF18, TRIB3, ZFR2, FXN, E2F3, DEGS1, ICMT, NKX3-1, TCF3, PHKA2, F9, IL11, LILRB5, ENTPD8, SMIM3, TAF5L, CPNE5, LAMB3, TTC7A, ETV6, SARM1, SMYD1, ZNF740, ARFIP2, NT5DC3, ERBIN, PLEKHG1, CYP8B1, PTPN18, MAFK, PAQR4, SP100, CNP, DCUN1D3, OLFML2A, KREMEN1, ODR4, ZHX3, LMX1B, PRRC2C, ABAT, LZTS1, TNFRSF6B, HK2, ABHD8, KANK4, LCLAT1, KLF17, DGCR8, ARHGAP44, TGFBR1, SCRN1, PAG1, FSTL4, CSDC2, ZBTB47, ZMYM4, PLXND1, DIPK2A, RPL32, ZKSCAN2, WDR45B, PGAP6, IGF1, MAOA, RAB11FIP4, CHERP, TMEM229B, PTGDR, PTGIS, LRATD2, NCAM1, IDS, SLC12A6, IGFBP3, MPO, ATP1A2, ICA1L, BCL2L2, GRIN3A, IGF1R, GPR146, FUT3, NANOS1, HIVEP2, MLC1, AGMO, FANCC, DHRSX, WDR35, ADAM19, ADAMTS3, CHMP7, PCDH17, SFRP2, SPDEF, ZNF212, SAMD9, APOLD1, ERBB4, FZD7, CARHSP1, LAMC2, AFAP1, MMAB, PI4K2A, LDLRAD2, CEACAM4, THRB, CHD2, BCL9L, KLHL30, CXCR5, KLF1, NKAIN1, UMODL1, KRT3, RNF169, QSER1, NPAS2, PPFIA4, COL23A1, RNMT, NOS2, RGPD1, YEATS2, HGSNAT, ATP8B2, RFLNB, HMGCL, ST8SIA3, EPHA4, GALNT7, TTLL10, ADAM8, P2RY8, PRP4K, TEDDM1, ENTPD1, MAPKAPK3, NR3C1, RCHY1, TMTC1, EHD4, CHID1, B3GAT1, LIMD2, AGPAT4, F7, DPP6, AKAP13, MMP17, JOSD1, FIBCD1, MIGA1, NIPAL4, AGFG2, EMX1, NAIF1, GPR88, DNASE1, CISH, CPT1B, GATD1, DLGAP2, FA2H, BSDC1, ATG4B, ABHD17B, CROCC, RNF166, GRIA2, MTAP, CIMAP1D, OPCML, CIAO3, HCN4, IGF2BP2, ACSF3, L1CAM, NFIX, CBFA2T2, STXBP1, PPP2R2C, PHC3, IRF5, TMEM119, SLC6A1, ARMH3, USP33, KMT2A, UNC5A, CAPS, ISM2, GRM6, RPL22, KLF13, MAD1L1, LRRC58, FLCN, CHD3, ANKDD1A, HIP1, PTPRD, SPATA33, ATRN, TMEM242, KCNE1, HTR4, KSR1, NAGS, IGSF9B, REPS2, ZNF787, KDM5C, ZNF764, CDHR1, DHX35, ZNF483, MGAT3, CYP1B1, CTDSP2, PLXNA3, RAPGEF1, SELE, WWP2, RAI1, CREB3L2, ZNF512B, PRKD2, EIF3J, GALNT16, GPM6B, TRMT61A, RNF24, GTPBP1, NWD1, CYB5B, CLIP2, ETV5, EIF1AD, AIFM2, OTUD5, LRRK1, COMMD6, GABRA4, ZNF217, PGAP1, ABCA1, STOM, TFAP2B, SELL, ZNF652, JMJD4, LRRC15, ZNF445, MYCT1, RBM15B, GRIN2B, PMP22, KDM4A, DEPDC5, BDKRB2, SLC9A2, RNF185, LDLRAD4, GLP1R, GRK3, YPEL1, MRPL4, SYT1, EDEM3, MMP15, GPR107, RIPK4, SLC38A3, LRRC55, BDNF, EMC10, NAGLU, CIMIP5, BMPR2, TYRO3, PPP1R12B, AMER1, FEM1A, SLC4A4, PTEN, NDOR1, MAP4K4, PFKFB2, KY, UBE2L6, FLRT2, GNRHR, RIMKLA, UBFD1, MAF, RNF125, UBE2G1, SMOC1, MCM10, SORCS2, CYB5D1, ULBP1, GTF3C5, PHETA1, AP4E1, CX3CR1, TPP1, PLVAP, MAT1A, DNASE1L1, TOR1A, NOS1, OTOS, NFAM1, ARHGAP42, PXMP4, PMVK, CADM4, C1QL2, PDLIM2, RFX2, UBE2J2, NPC1, SLC2A10, RFT1, EHBP1L1, SNX1, GIMAP6, HEMK1, KCNJ2, SLC22A7, ABTB2, IL16, CGGBP1, HOXA11, SLC4A1, B4GALT5, SS18L1, GTSE1, FSHB, VPS26B, ZNF609, MTFMT, ZC3H18, GC, NFATC4, KIF1A, ZNF596, TMEM123, STEAP3, OTUB1, MITF, C10orf67, ZNF618, SLIT1, PRR3, DCP1A, HPCAL1, BSN, MEF2A, SLC25A20, C8A, VAPB, PPAN, RPS6KA1, FBXO27, SEC14L2, RBPMS2, MCHR1, S100A9, TRPM4, RBPJL, MEFV, AMIGO3, NCLN, GAS7, CEP63, CHM, ADRA2A, C10orf53, RAB11FIP2, DNAJC6, CPM, IL10RA, SRXN1, MTMR9, PLEKHG5, ST8SIA1, RFLNA
